Paper: PMC11224434
Gene lists read by software from the paper's tables and supplementary files (Rummagene). Names were converted to human gene symbols, whatever the organism studied; row order is not kept.

Column: Table_2.xlsx-Sup_2_Primer_info-Primer
Genes (13): CHI3L1, CLC, CXCL8, GAPDH, IL13, IL13RA2, IL4, IL5, IL6, PLAT, PLAU, PLAUR, SERPINE1

Column: Table_4.xlsx-SERPINE1_Fibroblast-Unnamed_0
Genes (312): ACAN, ACO2, ACTB, ACTG1, ACTN1, ACTN4, ADAM12, ADAMTS1, ADAMTS12, ADCY3, ADGRV1, ADM, ADRA2A, AGR3, AK5, AKAP9, ALDH1A1, ALPK2, ANKRD13A, ANPEP, ANXA2, AP2S1, APP, ARF4, ATF3, BASP1, BCKDK, BNIP3, BPIFA1, BPIFB1, BTG1, C11orf97, C1R, C1orf122, C1orf198, C3, CALD1, CALM3, CAPS, CARHSP1, CAV1, CAVIN1, CAVIN2, CCDC71L, CCL11, CCL2, CCL26, CCN2, CCN4, CCPG1, CDK6, CES1, CFAP144, CFI, CHST9, CIMAP3, CIMIP1, CNN2, CNOT12, COL11A1, COL21A1, COL5A1, COL6A1, COL6A2, COPA, COTL1, CPED1, CPXM2, CRABP1, CRABP2, CRIM1, CST3, CTNNAL1, CTSK, CUL4A, CUL4B, CXCL17, CYP4B1, DAPK1, DDAH1, DEPP1, DHRS3, DIPK1C, DLX6, DNAJB4, DPYSL3, DRC1, DRC3, DTX3L, DUSP1, DYNC1I1, EFEMP1, EHBP1, EIF3J, EIF4A1, EIF4G1, ELL2, ENKUR, ENO1, EPB41L2, EPHA3, EPSTI1, ERAP2, FAM120A, FARP1, FAT3, FBLN2, FHL2, FLNA, FLNC, FMN2, FN1, FOSB, FOSL2, FSTL1, FSTL3, FTH1, FXYD3, FXYD6, FZD2, FZD5, GAPDH, GAS1, GDF10, GLIS3, GPX3, GREM2, GRK5, GSTA1, GUCY1A1, HCFC1R1, HIF1A, HNRNPUL2, HOATZ, IFITM2, IGF2, IGFBP5, INHBA, INSC, IRF1, ITGA10, ITGA8, ITM2A, ITM2B, JAKMIP2, JCHAIN, JOSD2, KCNMB1, KIAA1671, KTN1, LAMA2, LASP1, LDHA, LGALS1, LIMA1, LOXL1, LOXL2, LSP1, LTF, LYPD2, LYPD6B, LYZ, MAFB, MALT1, MBNL2, MEGF6, MGARP, MIDN, MIF, MMP16, MPZL1, MRPS6, MUC5B, MYADM, MYH9, MYL6, MYL9, MYLK, MYOF, NABP1, NDUFB11, NFKBIA, NFKBIZ, NIBAN2, NICOL1, NNMT, NOS1AP, NOVA1, NPTN, NR3C1, NTM, NXN, OGN, OMD, OXTR, PAK2, PAPPA, PCDH20, PCGF2, PDK4, PDLIM4, PDLIM5, PDLIM7, PEA15, PFN1, PGAM1, PGK1, PGRMC2, PIGR, PIK3R2, PIM1, PKM, PLOD2, POSTN, PPIA, PPP1R12B, PPP2R1A, PRELP, PRKCSH, PTN, RAB13, RAD21, RAD23B, RAI14, RBMS1, RGS4, RPL13A, RPL28, RPS20, RSPH1, S100A11, S100A4, S100A6, SCG2, SCGB1A1, SCGB3A1, SEC14L3, SEC61G, SELENOM, SELENOP, SEMA5A, SERPINB9, SESN3, SGIP1, SGK1, SHC1, SLC16A3, SLC29A1, SLC39A6, SLC39A7, SLC5A3, SLPI, SNTN, SOCS3, SOD2, SP7, SPARCL1, SPMIP6, SPSB1, SRGN, SSH1, STATH, SULF1, SULF2, SYNPO, TEAD1, TEX2, TGM2, THBS1, THBS4, THY1, TINAGL1, TKT, TMEM132C, TMEM158, TMEM165, TMEM176A, TMEM176B, TMEM47, TMEM59, TMEM87B, TMEM97, TMSB10, TMSB4X, TNFRSF12A, TNN, TNS3, TPI1, TPM2, TPM4, TPT1, TRAPPC3L, TRDN, TSC22D1, TSC22D3, TSPAN7, TUBB, UGP2, UNC5B, USP53, VCAM1, VEGFA, VGLL3, VOPP1, WDR41, WFDC2, ZBTB16, ZC3H7B, ZFP36L2, ZG16B, ZNF580, ZYX
